Paper: PMC11181046
Gene lists read by software from the paper's tables and supplementary files (Rummagene). Names were converted to human gene symbols, whatever the organism studied; row order is not kept.

Column: j-krcp-23-079.nxml-Table_2-Mapped_gene_lista
Genes (9): SLC34A1, WDR72, NFATC1, LARP4B, PDILT, GCKR, SHROOM3, LRP2, NAA25

Column: j-krcp-23-079-Supplementary-Table-1.xlsx-399_SNPs-Unnamed_5
Genes (35): UBE2D3, GTPBP4, GCKR, ALDH2, UNCX, CPS1, BCAS3, CUX2, PTPN11, PDILT, TRAFD1, UBE2Q2, CCDC63, ACAD10, SPATA31H1, MAPKAPK5, SLC34A1, MANBA, TBX2, LARP4B, NRG4, ZNF436, SHROOM3, GNAS, LRP2, FBXO22, NAA25, SNX17, IGF1R, NFATC1, RPH3A, ATXN2, RGS14, HECTD4, WDR72

Column: j-krcp-23-079-Supplementary-Table-2.xlsx-Sheet1-Unnamed_1
Genes (8): LARP4B, SPATA31H1, VEGFA, WDR72, SHROOM3, CASZ1, PDILT, LRP2
